Paper: PMC6485580
Source: Rummagene, which extracts columns of genes from supplementary tables. Genes are given as human symbols even where the study used another organism, and not in the table's order.

Column: APJCP-20-145.nxml--Hube_Gene
Caption: II diabetes. For the relationship between OV and diabetes, the results were displayed in **Table 8**  The Relationship between Hub Gene with Ovarian Cancer or Metabolic Disease of the Comparative Toxicogenomics Database PredictionOCCDC20H2AFXENO1ACTBISG15KAT2BHNRNPDYWHAEGJA1CAV1
Genes (11): ACTB, BGLAP, CAV1, CDC20, ENO1, GJA1, H2AX, HNRNPD, ISG15, KAT2B, YWHAE
